Gene lists read by software from the paper's tables and supplementary files (Rummagene). Names were converted to human gene symbols, whatever the organism studied; row order is not kept.

Genes (6): FASN CD36 SLC2A2 SREBF1 CPT1A PPARGC1A
Column: bmef.0181.nxml-Table_1-Unnamed_0

Genes (17): CD163 CD86 SREBF1 MRC1 CD36 ACTB COL3A1 PPARGC1A TNF CCL2 CPT1A SLC2A2 TGFB1 FASN COL1A1 IL1B CD80
Column: bmef.0181.f1.pdf-1-Unnamed_0

Paper: PMC12480745
